Paper: PMC7867452
Gene lists read by software from the paper's tables and supplementary files (Rummagene). Names were converted to human gene symbols, whatever the organism studied; row order is not kept.

Column: BMRI2021-1093702.nxml--Variables
Caption: showed that CDCA8 and stage of HCC were independent factors of OS of HCC (**Table 6**)  Univariate and Multivariate Cox proportional hazards model analysis of overall survival of HCCHRCDCA8Stage IStage IIStage IIIAStage IIIBCDC45CDC6CDCA5MCM4CENPHMCM7Gender (F vs. M)Age (years)
Genes (8): CENPH, HR, MCM7, CDC6, CDCA8, MCM4, CDCA5, CDC45
